Gene lists read by software from the paper's tables and supplementary files (Rummagene). Names were converted to human gene symbols, whatever the organism studied; row order is not kept.

Genes (2030): AAAS, AACS, AAMDC, AASDH, AASDHPPT, AATF, ABCA7, ABCD4, ABHD14B, ABHD18, ABI1, ABL2, ACAA1, ACAD10, ACADVL, ACAP2, ACBD4, ACE, ACIN1, ACOT8, ACOT9, ACP1, ACSL3, ACSM3, ACSS2, ACTR1A, ACYP1, ADA, ADAM15, ADAM9, ADCY9, ADD1, ADD3, ADGRE5, ADGRG6, ADGRL1, ADNP, ADRM1, ADSL, AFDN, AFMID, AFTPH, AGBL5, AGO2, AGPAT4, AGTRAP, AHCTF1, AHI1, AIFM1, AIP, AKAP8, AKAP8L, AKIRIN1, AKR1A1, AKR1C2, AKR7A2, AKT2, ALDH2, ALDOA, ALG5, ALS2, AMBRA1, AMDHD2, AMPD2, ANGEL2, ANK1, ANKHD1, ANKLE2, ANKMY1, ANKMY2, ANKRA2, ANKRD10, ANKRD11, ANKRD13D, ANKRD17, ANKRD27, ANKRD44, ANKRD50, ANKRD6, ANLN, ANO10, ANXA1, ANXA11, ANXA2, ANXA3, ANXA6, AP1G1, AP1S3, AP2B1, AP3D1, AP3M2, AP3S2, AP4E1, AP4M1, APAF1, APBB2, APEH, APEX2, APLP2, APOBEC3B, APOL2, APOO, APRT, APTX, ARF3, ARGLU1, ARHGAP12, ARHGAP17, ARHGAP28, ARHGAP6, ARHGAP9, ARHGEF1, ARHGEF12, ARHGEF39, ARHGEF7, ARID1B, ARID2, ARIH2, ARK2N, ARL1, ARL16, ARL6, ARL6IP6, ARMC10, ARMC6, ARMC8, ARNT, ARPC1B, ARPC2, ARPC4, ARPP19, ARRB1, ARRB2, ARSK, ARV1, ASAH1, ASAH2, ASAH2B, ASCC1, ASCC2, ASCC3, ASIC1, ASPH, ASPM, ASTE1, ATAD2B, ATAD3A, ATAD3B, ATAT1, ATF2, ATF7IP2, ATG12, ATG13, ATG16L1, ATG4A, ATG4B, ATL2, ATP11C, ATP5MF, ATP5MK, ATP5PF, ATP6AP2, ATP6V1D, ATP6V1E1, ATP6V1H, ATP8B1, ATP9B, ATRX, ATXN2, ATXN3, AURKA, AURKB, B4GALNT1, B4GALT4, BABAM2, BACH2, BAG1, BAG6, BAIAP2, BARD1, BAZ2B, BBIP1, BBOF1, BBS4, BBS9, BBX, BCAP29, BCAS3, BCAT2, BCKDK, BCL2L11, BCL2L12, BCL9L, BCLAF1, BCORL1, BDP1, BET1, BICDL1, BIRC5, BIRC6, BKGD, BLOC1S6, BLVRB, BMAL1, BMAL2, BMP1, BMP2K, BNIP1, BPNT1, BPNT2, BPTF, BRAF, BRCA1, BRD10, BRD4, BRD8, BRD9, BROX, BSDC1, BTBD10, BTBD3, BTF3, BTG3, BTN2A1, BTN2A2, BTRC, BUD23, C11orf65, C1orf52, C2CD5, C5orf22, C6orf52, CALCOCO1, CALCOCO2, CALM2, CALU, CAMK2G, CANT1, CAPN10, CAPN7, CAPRIN2, CARD8, CARM1, CARMIL2, CARS1, CARS2, CASP2, CASP8, CAST, CBFA2T2, CBLL1, CBS, CC2D1A, CCAR1, CCDC117, CCDC125, CCDC25, CCDC47, CCDC57, CCDC61, CCDC66, CCDC90B, CCDC91, CCHCR1, CCM2, CCNB1IP1, CCNC, CCNDBP1, CCNL1, CCNL2, CCP110, CCSER2, CD3D, CD46, CD59, CD84, CDC14B, CDC25B, CDC25C, CDC27, CDC42BPA, CDC42BPB, CDC42SE1, CDC45, CDCA7, CDK10, CDK11A, CDK11B, CDK2, CDK7, CDK8, CDKL3, CELF1, CELF2, CEMIP2, CENPA, CENPK, CENPN, CENPX, CEP104, CEP131, CEP152, CEP162, CEP192, CEP20, CEP250, CEP290, CEP350, CEP63, CEP78, CEP83, CEP95, CERS4, CERS5, CERT1, CHCHD6, CHCHD7, CHD2, CHD3, CHD9, CHEK1, CHFR, CHORDC1, CHP1, CHPT1, CHST10, CIAO2A, CIRBP, CKAP5, CKLF, CLASP1, CLASRP, CLEC16A, CLHC1, CLK2, CLK4, CLNS1A, CLSPN, CLTA, CLTC, CLYBL, CMC2, CNNM2, CNOT2, CNOT8, CNOT9, COCH, COLEC11, COMMD4, COPB2, COPE, COPS5, COPS7B, CORO1C, COX10, COX18, COX7B, CPAP, CPEB4, CPNE7, CPSF6, CPSF7, CPT1B, CRBN, CREBBP, CREM, CRTC2, CRYZ, CS, CSDE1, CSNK1A1, CSNK1D, CSNK1E, CSNK2A1, CSPP1, CTC1, CTCFL, CTDP1, CTNNA1, CTNND1, CTSB, CTSH, CUL2, CUTC, CUX1, CYB5R1, CYB5R2, CYBC1, CYP20A1, CYP3A5, CYRIB, D2HGDH, DAG1, DAP3, DAPP1, DARS1, DBF4B, DBNL, DCAF11, DCAF6, DCBLD1, DCK, DCLRE1C, DCP1A, DCTN1, DCTN2, DCUN1D4, DDB2, DDR1, DDX11, DDX19A, DDX23, DDX27, DDX39A, DDX46, DDX49, DDX5, DDX52, DDX55, DECR1, DEF8, DEK, DENND1A, DENND1B, DENND4C, DENND5A, DEPDC1, DEPDC4, DEPDC5, DERA, DET1, DGCR6L, DGKH, DGUOK, DHDDS, DHFR, DHRS7B, DHX30, DHX34, DIAPH1, DIAPH3, DICER1, DIPK1A, DIS3L2, DISC1, DLD, DLG1, DLG2, DLG4, DLST, DMTF1, DMXL1, DNAH14, DNAJB14, DNAJC10, DNAJC21, DNAJC8, DNALI1, DNM1L, DNMT3A, DNMT3B, DNPEP, DOCK11, DOK3, DONSON, DPH5, DPH7, DPM1, DPP9, DPY19L3, DPY19L4, DPY30, DSN1, DST, DTNA, DTX2, DTYMK, DYNC1H1, DYNC1I2, DYNC1LI2, DZIP3, E2F4, E2F6, EBPL, ECHDC1, ECI2, ECT2, EEA1, EED, EEF1B2, EEF2KMT, EFCAB13, EFCAB14, EFNA1, EFTUD2, EHBP1, EI24, EIF2A, EIF2AK2, EIF2B3, EIF3H, EIF3J, EIF3L, EIF3M, EIF4A1, EIF4B, EIF4E, EIF4G2, EIF4G3, EIF4H, EIF6, ELAPOR2, ELMO2, ELMOD3, ELOC, ELOVL1, ELOVL5, ELOVL6, ELP2, EMC8, EML4, EMSY, ENOSF1, ENOX2, ENTR1, EP400, EPB41, EPB41L1, EPB41L2, EPB41L3, EPC1, EPRS1, ERC1, ERCC6, ERCC8, ERLEC1, ERMARD, ERO1A, ESCO1, ESD, ESPL1, ESYT2, ETF1, ETFA, ETHE1, ETV1, EVI5, EWSR1, EXO1, EXOC1, EXOC7, EXOG, EXOSC9, EYA3, EZH1, EZH2, FAAP20, FAM120A, FAM13A, FAM13B, FAM156A, FAM184A, FAM193A, FAM222B, FAM227B, FAM234A, FAM3A, FAM76B, FAM86B1, FAM91A1, FANCA, FANCC, FANCL, FASTKD1, FBXL5, FBXO16, FBXO21, FBXO22, FBXO38, FBXW11, FCHSD2, FDFT1, FEZ2, FGD4, FGF13, FGFR1, FGGY, FHAD1, FIP1L1, FKBP1A, FKTN, FLACC1, FLOT1, FMNL1, FMNL3, FMR1, FN1, FNBP1, FNDC3A, FNIP1, FNTA, FOXJ3, FOXM1, FOXN3, FRMD8, FRS2, FRYL, FSD1L, FUBP1, FXR1, FYN, FYRD1, FYTTD1, G3BP2, GABARAPL1, GABPB2, GABRA2, GABRE, GADD45A, GAK, GALC, GALK2, GALM, GAPVD1, GARS1, GATC, GCDH, GCFC2, GCNT2, GDA, GDAP1, GDI2, GFI1B, GFM1, GGA3, GGCT, GGT1, GIGYF2, GIPC1, GIT2, GK, GKAP1, GLA, GLMP, GLUL, GLYR1, GMDS, GNB1, GNE, GNPTAB, GNPTG, GOLGA2, GOLGA4, GOLIM4, GOLM1, GOLM2, GOPC, GPATCH8, GPBP1, GPHN, GPHRB, GPR108, GPS1, GRB10, GSDMB, GSTK1, GSTZ1, GTF2E1, GTF2H3, GTF2I, GTF3C5, GTPBP10, GTPBP8, GUK1, GULP1, GUSB, GYPB, HACE1, HARS1, HAUS1, HAUS2, HAUS7, HDAC10, HDAC7, HDAC8, HDAC9, HDGF, HDHD2, HDLBP, HECTD1, HELLS, HELQ, HEMK2, HERC4, HEXA, HFM1, HIF1A, HIKESHI, HIVEP1, HJURP, HLCS, HMBOX1, HMBS, HMGN1, HMGXB4, HMMR, HNRNPA2B1, HNRNPAB, HNRNPC, HNRNPD, HNRNPDL, HNRNPH3, HNRNPL, HNRNPLL, HNRNPM, HNRNPUL1, HPCAL1, HPS1, HPS4, HPS5, HRAS, HSD17B4, HSDL2, HSF2, HSF4, HSP90B1, HUWE1, HYOU1, IARS1, ICA1, ICE2, IDE, IDS, IFI27L1, IFNGR1, IFT122, IFT20, IFT46, IFT80, IFT81, IGF2BP2, IGSF3, IKBKB, IKZF1, IKZF2, IKZF3, IL10RA, IL10RB, IL15RA, IL2RG, IMP4, IMPDH2, INCENP, ING3, INIP, INO80, INPP5K, INSIG2, INTS11, INTS13, INTS3, INTS4, INTS7, INTS8, INTS9, INVS, IP6K1, IP6K2, IQCK, IRAK1, IRAK4, IRF1, IRF3, IRF7, ISOC2, ISY1, ISYNA1, ITCH, ITGB1, ITGB1BP1, ITGB3BP, ITPA, ITPR2, JKAMP, JMJD7-PLA2G4B, JPT1, JPT2, KANSL2, KANSL3, KAT6A, KATNA1, KATNBL1, KATNIP, KCTD20, KDM5B, KDM5C, KIAA0513, KIAA0753, KIAA1328, KIAA1958, KIF13A, KIF15, KIF23, KIF3A, KIF5B, KIF9, KIFAP3, KIFC3, KLC1, KLHDC2, KLHL2, KLHL8, KLRK1, KMT2E, KMT5B, KPNA1, KPNA4, KPNB1, KRI1, KRIT1, KSR1, KTN1, KYAT3, L3MBTL2, L3MBTL3, LAMA5, LARP1, LARP1B, LARP4, LAS1L, LATS1, LCLAT1, LCMT1, LDAH, LDLR, LEF1, LETMD1, LHPP, LIG1, LIN54, LIPH, LMAN2L, LMNB1, LMNTD1, LOC102723996, LOC102724594, LONRF3, LRBA, LRCH3, LRCH4, LRP8, LRPPRC, LRR1, LRRC28, LRRCC1, LRRFIP1, LRRFIP2, LRSAM1, LSM2, LSR, LTA4H, LTBP1, LTO1, LUC7L, LYPLA1, LYRM1, LZTFL1, MACF1, MACROH2A1, MADD, MAEA, MAGEA2, MAGI3, MAGOHB, MALT1, MAN2A2, MAN2C1, MANBA, MAP1LC3B, MAP2K4, MAP3K3, MAP3K4, MAP3K7, MAP4, MAP4K3, MAP4K4, MAP7D1, MAPK12, MAPK9, MAPKAP1, MARK2, MARK3, MAST4, MAVS, MAX, MAZ, MBD1, MBD2, MBD5, MBIP, MBNL1, MBNL2, MCCC2, MCM3, MCRIP2, MDC1, MDM2, MDM4, MECR, MED15, MED16, MEF2A, MEIOB, MEIS2, MELK, METAP1D, METAP2, METTL15, METTL22, METTL26, METTL3, METTL6, MFF, MFN1, MFSD12, MFSD8, MGAT4B, MGRN1, MIA2, MIB1, MIB2, MICAL2, MICAL3, MICU1, MID1, MID1IP1, MIEF1, MIER1, MIF4GD, MIIP, MINDY3, MINK1, MIPOL1, MISO1, MITD1, MKNK2, MKS1, MLH1, MMAB, MMS19, MMS22L, MNAT1, MOK, MON2, MORF4L1, MORF4L2, MOSPD3, MPDU1, MPHOSPH8, MPHOSPH9, MPI, MPPE1, MPV17, MR1, MRC2, MRNIP, MRPL22, MRPL23, MRPL42, MRPL48, MRPL52, MRPL55, MRPL58, MRPL9, MRPS35, MRRF, MRS2, MSH5, MSL1, MSL3, MTA1, MTERF4, MTFR1L, MTG2, MTHFSD, MTMR1, MTMR14, MTMR2, MTNAP1, MTO1, MTRF1, MTRF1L, MTRR, MTX2, MUC1, MUC15, MUTYH, MVB12A, MVD, MVK, MXD1, MXD3, MXI1, MYB, MYCBP2, MYEF2, MYG1, MYH10, MYL6, MYLK, MYLK3, MYO18A, MYO19, MYO6, N4BP2, N4BP2L2, NAA15, NAA16, NAA25, NABP1, NADSYN1, NAE1, NANS, NAP1L1, NAPRT, NARF, NARS1, NASP, NAT9, NAV1, NAV2, NBAS, NBEAL1, NBEAL2, NBPF15, NBPF9, NCAPD3, NCAPG2, NCBP3, NCOA1, NCOA7, NCOR1, NCR1, NDFIP2, NDRG2, NDUFA3, NDUFA5, NDUFAF1, NDUFAF5, NDUFAF6, NDUFAF7, NDUFS1, NDUFS4, NECAP2, NEDD1, NEDD4L, NEDD8-MDP1, NEIL2, NEK1, NEK4, NEMF, NEMP1, NEURL4, NF1, NFAT5, NFATC2, NFATC3, NFE2L1, NFIC, NFIX, NFS1, NFYA, NFYB, NFYC, NICN1, NINL, NISCH, NKTR, NME6, NME7, NMRAL1, NMT2, NMU, NOAZFP, NOB1, NOL10, NOL8, NONO, NOP58, NOSTRIN, NOTCH2, NPEPPS, NPHP3, NPIPA9, NPIPB12, NPIPB5, NPL, NPRL3, NQO1, NQO2, NR1H2, NR2C1, NR2C2, NRDC, NRIP3, NSD2, NSDHL, NSFL1C, NSL1, NSMCE2, NSMF, NT5C2, NT5C3A, NT5C3B, NTRK1, NUBP1, NUBP2, NUBPL, NUCB2, NUDT13, NUDT2, NUMA1, NUMB, NUP153, NUP155, NUP160, NUP35, NUP42, NUP50, NUP62CL, NUP85, NUSAP1, NUTF2, NVL, OBSCN, ODF2, ODF2L, OFD1, OGFOD2, OPA1, ORAI2, OS9, OSBP2, OSBPL9, OSGEPL1, OTUD5, OTUD6B, OXNAD1, OXR1, P2RX4, P2RX6, P3H1, P4HB, PABIR2, PACRGL, PACSIN3, PAK4, PAN3, PARD3, PARG, PARK7, PARL, PARP6, PARPBP, PAXIP1, PAXX, PBRM1, PBX1, PBXIP1, PCBP2, PCCA, PCGF3, PCK2, PCM1, PCMT1, PCMTD1, PCSK6, PCYT2, PDCD10, PDCD11, PDCD4, PDCD6, PDCD6IP, PDCD7, PDE4DIP, PDE8A, PDLIM7, PDPR, PDXDC1, PEAK1, PEX5, PFDN5, PGAP2, PGLS, PGM3, PHACTR4, PHB1, PHF1, PHF10, PHF12, PHF20, PHF20L1, PHF21A, PHF8, PHGDH, PHLPP2, PHOSPHO2, PHPT1, PHTF1, PHYKPL, PICALM, PIEZO1, PIGG, PIGN, PIGP, PIH1D1, PIK3CB, PIKFYVE, PIP4K2A, PIP4K2C, PITPNB, PKD1, PKN2, PKP4, PLA2G6, PLCL1, PLD1, PLD3, PLEKHA3, PLEKHA4, PLEKHB2, PLEKHM2, PLOD2, PLOD3, PMF1-BGLAP, PMM2, PMS1, PNISR, PNN, PNPLA4, POC1B, PODXL, POGLUT3, POLDIP3, POLE2, POLG, POLK, POLL, POLM, POLR1C, POLR1H, POLR3D, POMP, POMT1, POP5, POT1, POTEE, POTEF, POU2F1, POU6F1, POU6F2, PPARGC1B, PPCDC, PPFIA1, PPFIBP1, PPIE, PPIH, PPIL2, PPIL3, PPIP5K2, PPOX, PPP1CA, PPP1R12A, PPP1R12B, PPP1R21, PPP2R1B, PPP2R2A, PPP2R2D, PPP4R1, PPP6R3, PPT2, PPWD1, PQBP1, PRDM2, PRDX2, PRDX5, PRIMPOL, PRKAG1, PRKCQ, PRKRA, PRKRIP1, PRMT2, PRMT3, PRMT7, PRORP, PROSER1, PRP4K, PRPF3, PRPF39, PRR3, PSAP, PSEN1, PSMA4, PSMA6, PSMB3, PSMC3, PSMD2, PSMD6, PSME4, PTBP1, PTBP2, PTCD2, PTCD3, PTER, PTGER3, PTGES2, PTGR1, PTK2, PTK2B, PTK7, PTP4A2, PTPN2, PTPN7, PTPRC, PUF60, PUM1, PUM2, PUS3, PWP2, PXMP2, QKI, QTMAN, QTRT2, R3HCC1L, R3HDM1, R3HDM2, RAB11FIP1, RAB11FIP2, RAB27A, RAB28, RAB4B, RAB5B, RAB5IF, RAB6A, RABGAP1, RABGEF1, RABGGTB, RABL2B, RABL3, RACK1, RAD1, RAD17, RAD18, RAD50, RAD51AP1, RAD51C, RAD51D, RAD52, RAD54B, RAD54L, RALB, RALGAPA1, RALGDS, RALGPS2, RALY, RANBP17, RANBP3, RAP1A, RAP1B, RAP1GDS1, RAPGEF1, RASGRP1, RASSF3, RASSF5, RASSF8, RB1CC1, RBBP6, RBBP8, RBCK1, RBFOX2, RBM15, RBM23, RBM25, RBM26, RBM3, RBM34, RBM39, RBM5, RBMS2, RBMX, RCC1, RCSD1, RDH11, RDH13, RDM1, RDX, RELA, RELCH, RELL2, RESF1, REV1, REV3L, REXO2, REXO5, RFC1, RFC2, RFFL, RFT1, RGPD8, RGS6, RHCE, RHOA, RHOC, RHOH, RHOT1, RICTOR, RIF1, RIMKLB, RIPOR1, RLIM, RMC1, RMDN1, RMP64, RNF10, RNF121, RNF14, RNF146, RNF185, RNF217, RNF34, RNF38, RNF40, RNF41, RNFT1, RPAIN, RPE, RPF2, RPGR, RPL13A, RPL22, RPL30, RPL36A, RPL5, RPL8, RPLP0, RPN2, RPS10, RPS15A, RPS19BP1, RPS2, RPS24, RPS6KB1, RPS6KC1, RPS9, RSRC1, RSRC2, RSRP1, RTCA, RTN4, RUBCN, RUFY2, RUNDC1, RUNX1, RUSF1, RWDD2B, RXYLT1, SAAL1, SAE1, SAFB2, SANBR, SAP130, SAP30BP, SAP30L, SARS1, SARS2, SAT1, SAT2, SAXO6, SCAI, SCAMP1, SCLT1, SCLY, SCMH1, SCRIB, SCYL3, SDCCAG8, SDHC, SDR39U1, SEC11A, SEC11C, SEC16A, SEC22C, SEC24B, SEC31A, SEC31B, SEH1L, SELENOF, SELENON, SEMA7A, SENP1, SENP6, SEPTIN2, SEPTIN7, SERAC1, SERGEF, SERHL2, SERPINF1, SETD2, SETD5, SETD6, SETD7, SF1, SF3B1, SF3B2, SFI1, SFXN5, SGF29, SGK3, SGMS1, SGO1, SGSH, SH2B1, SH2D3A, SH3BP5, SH3BP5L, SH3D19, SH3GLB1, SHLD2, SIDT2, SIK3, SIPA1L1, SIRT3, SIRT5, SIRT6, SKAP2, SKIC2, SKIC8, SKP1, SLAIN2, SLC11A2, SLC12A4, SLC12A6, SLC16A4, SLC20A1, SLC20A2, SLC25A14, SLC25A16, SLC25A17, SLC25A19, SLC25A26, SLC25A32, SLC25A36, SLC25A40, SLC29A1, SLC2A11, SLC30A6, SLC35A1, SLC35A2, SLC35B2, SLC35D2, SLC35D4, SLC35F5, SLC37A3, SLC37A4, SLC38A10, SLC38A6, SLC38A9, SLC39A9, SLC3A2, SLC40A1, SLC41A3, SLC43A1, SLC50A1, SLC66A1, SLC66A3, SLC67A2, SLC6A6, SLC7A11, SLC9B2, SLC9D1, SLK, SLMAP, SLU7, SLX1B, SMAD5, SMARCA1, SMARCA4, SMARCAD1, SMARCB1, SMARCE1, SMC6, SMG7, SMN1, SMN2, SMPD1, SMPD4, SMUG1, SMURF2, SNAP23, SNCA, SNRNP25, SNRNP70, SNRPB, SNX13, SNX14, SNX17, SNX19, SNX5, SON, SORBS1, SOS1, SOX5, SOX6, SP3, SPAG5, SPAG9, SPATA22, SPATS2, SPATS2L, SPDL1, SPG7, SPIDR, SPIRE1, SPOP, SPOPL, SREBF1, SREBF2, SREK1, SRP14, SRP9, SRPK1, SRPK2, SRRM1, SRRT, SRSF11, SRSF2, SRSF3, SRSF6, SRSF7, SS18, SSBP1, SSR2, SSX2IP, ST3GAL3, ST6GAL1, ST6GALNAC1, ST7, ST7L, STAC3, STAG1, STARD9, STAT1, STAT6, STAU1, STAU2, STIM1, STIM2, STK25, STK26, STK38L, STRBP, STRN, STRN3, STRN4, STX16, STX18, STX2, STXBP2, STXBP5, STYXL1, SUCLA2, SUGCT, SUGP1, SUGP2, SUGT1, SULT1A1, SUMF2, SUN1, SUOX, SUPT16H, SUPT20H, SURF1, SUSD1, SYNGR2, SYNRG, TAF15, TAF1C, TAMM41, TANGO2, TAOK3, TARBP1, TARDBP, TARS1, TARS2, TARS3, TASOR, TATDN1, TBC1D15, TBC1D22A, TBC1D23, TBC1D5, TBC1D9B, TBCA, TBL1X, TBL1XR1, TBXAS1, TCAIM, TCEA1, TCERG1, TCF12, TCF25, TCF3, TCF7L2, TCOF1, TCP1, TCTN1, TDP1, TEAD4, TECR, TERF1, TERF2, TESC, TEX264, TFAM, TFDP2, TFIP11, TFPI, THAP6, THOC1, THOC2, THOC5, THRB, THUMPD2, TIA1, TIAL1, TIMM17B, TIMM23B, TIMM50, TJAP1, TJP2, TK2, TKT, TLE2, TLK1, TLK2, TM2D1, TM7SF2, TMCC1, TMED5, TMEM116, TMEM117, TMEM120B, TMEM126B, TMEM147, TMEM150A, TMEM161B, TMEM183A, TMEM201, TMEM214, TMEM237, TMEM248, TMEM258, TMEM260, TMEM263, TMEM267, TMEM273, TMEM38B, TMEM39B, TMEM44, TMEM50B, TMEM62, TMEM67, TMEM98, TMPO, TMTC4, TNFRSF1B, TNIK, TNK2, TNNT1, TNRC6B, TOGARAM1, TOM1L1, TOP2B, TOP6BL, TOR1AIP1, TOR3A, TP53BP1, TP53BP2, TP53INP1, TPCN1, TPD52L1, TPM1, TPP2, TPRKB, TPTE, TRA2A, TRAF3, TRAFD1, TRAPPC10, TRAPPC12, TRAPPC2L, TRDMT1, TREX2, TRIM11, TRIM27, TRIM33, TRIM35, TRIM37, TRIP11, TRIP12, TRMT1, TRMT10B, TRMT11, TRNAU1AP, TRPV2, TSC1, TSC22D2, TSEN15, TSFM, TSG101, TSLIG1, TSLIG3A, TSLIG3C, TSN, TSPAN18, TSPAN3, TSPAN32, TSPAN4, TTC23, TTC28, TTC3, TTC8, TTLL11, TTLL3, TTLL5, TUBD1, TUBGCP4, TUFM, TVP23C, TVP23C-CDRT4, TXN, TXNDC16, TXNL1, TXNL4A, TXNRD1, TYW1B, TYW3, U2AF1, U2SURP, UAP1, UBE2D4, UBE2F, UBE2G1, UBE2J2, UBE2L3, UBE2Q2, UBE2V2, UBE3A, UBE3C, UBE4B, UBQLN1, UBR4, UBR7, UBXN11, UBXN2B, UBXN4, UBXN7, UCHL5, UEVLD, UGCG, UGGT1, UGGT2, UGP2, UHRF2, UIMC1, UMAD1, UMPS, UPF3A, UPF3B, UPRT, UQCC1, UQCRC2, URI1, UROD, USE1, USO1, USP10, USP15, USP16, USP24, USP25, USP28, USP33, USP37, USP39, USP45, USP53, USP54, USP7, USP8, UTP14A, UTP15, UTP6, VAPB, VARS2, VASP, VAV1, VDAC2, VDAC3, VEGFA, VEZT, VIRMA, VPS13B, VPS26A, VPS26C, VPS29, VPS41, VPS4B, VPS50, VPS53, VPS8, VRK2, VRK3, WAC, WARS1, WASF1, WASHC2C, WASHC3, WBP2, WDPCP, WDR19, WDR20, WDR26, WDR27, WDR31, WDR41, WDR45, WDR45B, WDR59, WDR73, WIPF2, WNK1, WNT5B, WRAP73, XPA, XPNPEP1, XPNPEP3, XPO4, XRRA1, YAF2, YARS1, YBEY, YEATS4, YIPF1, YLPM1, YME1L1, YPEL5, YTHDF3, YY1AP1, ZBTB37, ZBTB40, ZC3H14, ZC3H15, ZC3H18, ZC3H8, ZCCHC17, ZDHHC17, ZDHHC20, ZDHHC7, ZEB1, ZEB2, ZFAND2B, ZFPL1, ZFX, ZFYVE19, ZFYVE28, ZFYVE9, ZGRF1, ZMIZ2, ZMYM2, ZMYM3, ZMYND8, ZNF10, ZNF133, ZNF138, ZNF160, ZNF195, ZNF207, ZNF212, ZNF232, ZNF239, ZNF250, ZNF266, ZNF286A, ZNF322, ZNF346, ZNF384, ZNF451, ZNF496, ZNF512, ZNF521, ZNF546, ZNF561, ZNF608, ZNF611, ZNF638, ZNF655, ZNF678, ZNF691, ZNF692, ZNF695, ZNF711, ZNF714, ZNF765, ZNF772, ZNF778, ZNF821, ZNF839, ZNF852, ZNG1A, ZNG1B, ZNG1C, ZNG1E, ZNG1F, ZSCAN31, ZSWIM7, ZYG11A, ZYX, ZZEF1, ZZZ3
Column: 41598_2019_39591_MOESM5_ESM.xlsx-SE-geneName
Caption: Table S4

Paper: PMC6390101 (part 2 of 6)
